Paper: PMC8006920
Source: Rummagene, which extracts columns of genes from supplementary tables. Genes are given as human symbols even where the study used another organism, and not in the table's order.

Column: Data_Sheet_1.docx-1-Gene_Name
Caption: 20 connecting proteins, and hub3 contains HSP90AB1 connected with 11 proteins (Figure 3 and **Supplementary Table S2**)  Average fold change in PD of merged dataset and combined p-values of the genes in the hubs  Click here for additional data file
Genes (42): HNF4A, SNRPE, STAT2, EIF2AK2, YAF2, PPP2R2A, ENO1, DENR, MAT2B, UBA5, HSP90AB1, USP15, RPS6KB1, PSMA5, WRNIP1, RPL9, RPS24, RPL27A, ARFGAP1, GSK3B, RPL6, DYRK1A, GRB2, RPL15, ATG16L1, MRPS16, WNK1, METAP2, ZC3H7A, FKBP5, RPS5, RBM39, XPO1, PKIA, UPF3B, MRPS22, TFAM, HSPA9, PSMA3, RPRD2, CAND1, CUL4A
